Gene lists read by software from the paper's tables and supplementary files (Rummagene). Names were converted to human gene symbols, whatever the organism studied; row order is not kept.

Genes (90): CAVIN3, RPL29, STARD3NL, RBIS, RPL30, IFI27L2, UQCR11, PPP1R14B, MT-ND6, POP7, NDUFA6, COPS9, LSM10, RBP7, RPS15, RPL10, MRPL52, ROMO1, GADD45GIP1, RPL7A, RPL23A, RPS3A, RPS28, RPS15A, FAU, RPL27, SOD1, RPL9, RPS27, RPL12, TMSB10, RPL35, RPS12, RTN2, RPS16, DDT, COX6C, NDUFB11, COA3, ATP5MC2, RPL32, UQCRQ, BCO1, RPL41, MRPL54, NHP2, RPL19, RPS26, USE1, COX14, PHPT1, PSMC1, RPL37A, CCDC167, RPS7, RPL26L1, SLIRP, MRPL41, NDUFB4, RPL14, RPL24, RPL22L1, RPS8, RPS20, NME1, DRAP1, BOLA3, EIF4EBP1, RPL35A, MRPL33, H1-2, MRPL51, NDUFA7, RPL39, TMA7, RPS11, RPL31, ATP5ME, NOP10, ATOX1, LSM7, RPS19, RPS24, MRPL40, RPL37, HELZ2, NDUFAF8, UBL5, ATP5IF1, POLR2I
Column: Table_1.docx-7-Gene_symbol
Caption: negative datasets were split into training and validation cohort (70% training and 30% validation, **Supplementary Table S1**)  Click here for additional data file

Paper: PMC6861293
